Paper: PMC5844307
Gene lists read by software from the paper's tables and supplementary files (Rummagene). Names were converted to human gene symbols, whatever the organism studied; row order is not kept.

Column: 859.nxml--Gene_Name
Caption: reads at FDR < 0.05 (Table S14), and 12 genes at FDR < 0.001 (**Table 4**)  Genes containing exons skipped at different frequencies in tame compared to aggressive fox pituitary reads (FDR < 0.001), including conserved domains overlapping the skipped exonMFAP5SPICE1MECRSPATA20KLKB1THYN1FBRSL1TRIM65TMEM198GANCSORBS1TCFL5
Genes (13): VAMP1 AKAP7 NPR3 PDE7B RAPGEF4 SYT10 PDE4B ADCY7 ADCY8 SYT13 AVP GRK7 CALCRL

Column: 859.nxml--Gene
Genes (12): MECR THYN1 SORBS1 MFAP5 TRIM65 GANC TCFL5 FBRSL1 SPICE1 TMEM198 SPATA20 KLKB1

Column: 859TableS6.xlsx-pit-cf3ensembl_deseq2_results_s-Unnamed_7
Caption: Click here for additional data file
Genes (329): PDZRN3 BRCA2 MAN1A2 RPS3A BHMT2 SEC31B FANCL MEGF11 TBC1D19 HLCS EMX1 FANCC APH1A PROM1 TMEM176B TRAF4 EEF1A1 KLF12 MICU3 ZDHHC14 MYCN NACA GFPT2 LRP4 ANKRD55 ANKRD6 WDSUB1 AKAP7 TRAFD1 PCOLCE ABCA8 CPNE2 KCNN1 P2RY11 IRF3 MGAT4B HTR3B IFT25 SRGAP2 KIAA1958 MAP3K8 MRPL35 RWDD3 ADCY7 CPPED1 ADAMTS8 DISP3 CHP2 NEBL MOGS ABHD5 RANGRF PAXIP1 EYA4 RTN4IP1 ZNF331 LGALS12 THEMIS2 MTHFSD MAST3 FNDC3A SOHLH1 SLC6A13 GRIP2 RAB8A PPP1R26 INF2 MANSC4 CYB5R4 MFHAS1 CCDC190 ZNF169 CDC42EP2 MAP3K20 GALNT9 TNNI3 BMERB1 GAREM1 FLNB ATL2 AVP WASHC1 PSMA6 SFRP5 SHCBP1L NRF1 TNFRSF1A GPRC5A ADCY8 PDE4B SHISAL2A OGN CATSPERD NLGN4X BHLHE40 GPR37L1 THNSL2 GCNT4 ST6GAL1 ZSCAN12 PEX1 ESR2 RSPO3 CALCRL CSRNP3 WLS RPL7A DSG3 RPL4 SPOCK1 FRMD6 TFB1M CAPN8 C7 RARS2 IL1R2 NPR3 SNX19 STAT3 RALGPS2 DEK SYT13 ZFAND2B BACE2 HS3ST1 NUP98 RFX4 CISH LAMA2 SPIDR CPNE8 GALNT3 NIT2 IL9R PLA2R1 LRFN5 SRGAP3 APRT TNFAIP2 LMAN2L MXI1 NELL2 ISCU LGALS9 WDR11 SOBP DNAH3 SLC24A2 CNNM4 SYNPO INHBB CDK6 BPHL SLC25A12 GRIN3A PPP2R3A FHL3 MSMP NECTIN3 PIEZO1 PRIMPOL CALD1 EFEMP1 RARB TMEM164 RNPEP ITGA6 STMND1 CFI VAV3 SCN8A C1GALT1 ZDHHC13 SLC6A12 IL17RA MUC15 LRCH4 BMP7 PCBP4 ITGA1 TMC4 TPBG C16orf95 GJA3 IL17RC ABCC8 CFAP52 TPM4 SYT10 AFDN MORN2 ZNF469 SLC11A1 COTL1 LRRC4B SAAL1 KIAA1671 TMPRSS6 AGBL3 IL17RD GRPEL2 PDP1 AQP4 SNTB1 SLC44A3 TM6SF2 TLL1 LAMA5 RAPGEF4 PLXNA2 FLNC FBXW4 DCHS2 YARS2 SOX5 VAMP1 PLEKHO1 CDH4 SLC40A1 OAS1 SEPTIN4 FAM3D MRPS27 ALDH2 ARSL NMRK1 INAVA KCNH3 MYLK4 PDE7B SPHKAP MAP4K1 TPT1 GPR85 SESN1 A2M NID2 PTPRT ARMC2 CPVL SCN1A C1S GARNL3 GSTT2 DCAF17 IL6ST LRRC74B PTPRQ HADH ERBB4 RPL23A BIRC6 GRK7 EIF3M NSL1 CCDC127 LGALS3 BMP2 LRTM3 DBX2 NPY SPOCK2 RPL26 HUNK ASPN RASAL1 OPCML RIPOR2 PTGER4 EIF4B FGD3 CCDC138 ELMO1 FLRT1 TMEM163 THBS4 ZNF787 RPS24 VGLL4 FUT9 PLEKHO2 ACHE SPATA17 CNMD VWA5A CACNA1E ZCRB1 TGFB2 ZDHHC24 C1R ZRANB3 TMEM243 MEAK7 MBOAT1 GEMIN5 TNN DOK7 EEF1B2 FCRL1 BCL3 HPD CD22 ABHD14A BUB3 LMO3 PMP22 CHD1L MLLT10 PLCH1 TMEM168 SLC16A2 LRRC34 YTHDC2 EXOSC4 DDHD1 ERICH6B RPL17 CDCA7L FLRT3 NCKAP1L RNASEK HS1BP3 SOCS2 LXN DPH5 CHST1 CDH13 ZSCAN23 FBLIM1

Column: 859TableS11.xlsx-antiquewhite4-Unnamed_1
Caption: Click here for additional data file
Genes (39): MEF2D PDCL SYT10 RCHY1 ANXA7 PUS10 EIF4G3 ZCCHC10 PXYLP1 PACS1 RNPEP SUPT6H FUZ TRMT1 FAM8A1 OSBP SEC23A TMEM60 RAP1B POLR3GL FAM32A LYN PTMS KLHL2 PCBP4 NEU1 LSM7 SIX6 TIFA YARS2 CDC42SE2 ATG5 UBE2K ZIC5 TRAF4 CPPED1 JPT1 LPCAT2 ZDHHC24

Column: 859TableS11.xlsx-paleturquoise-Gene
Caption: Click here for additional data file
Genes (76): ANO5 FLNB NRDC RDH14 CYP20A1 MCEE TEX14 MMP28 PTPN21 PPP2CB VAT1L BROX ISCU NDUFB10 CNDP2 ITGA6 ANKS1A DLK1 HABP4 SNN EPB41L4A WDR11 PEX1 INHBB CNOT8 SESN1 LAMA2 MAPRE2 PAXIP1 STUM RBAK-RBAKDN PRIMPOL BBS4 P3H3 SNRPN TBC1D13 MOB3B RNF141 PTPRT SLC44A1 ADPGK MYO10 NUCB2 FHIT ZCCHC7 FANCL DNM1L CDIP1 CCDC28B WLS PXMP2 AKAP7 EHMT2 AVP HYCC1 CDC42BPA PRKDC TFB1M KCNE3 FBXW11 TDRP CRYZ EFCAB14 MLLT3 PON2 CNDP1 EI24 RRAGD EMID1 RAB11FIP1 COL8A1 CHMP4C HIPK1 SPTSSB ZNF16 TMED10

Column: 859TableS11.xlsx-brown-Gene
Caption: Click here for additional data file
Genes (571): AGO4 RCBTB1 HOOK1 DHCR24 C4orf33 PIP4K2B YIPF1 ATP11C KIAA0408 COL18A1 NOB1 TNRC6B FLOT1 CCDC136 MIDN ZKSCAN1 MRTFB PIAS3 KHDC4 ACIN1 FARSB TOM1L1 NAB2 PRR14L SYNPO RTF1 RGS12 RBKS GPT2 CPLX2 TMEM176B SCAF4 EVL MCF2L ITPKB CPNE1 PRKAG2 ZNF582 PER2 NR1D2 ABL1 CCNG2 SNX1 L2HGDH HNRNPAB SCN3A FKBP5 JUP NUDT15 PMP22 PHF23 SLU7 VPS11 SAP30 KMT2C NISCH MKNK2 RAVER1 FAM181A SEMA4B DENND1B ACBD3 EPHA2 CCNYL1 NFIC DPYD BIRC6 GNL3 CCNL2 DAZAP1 SLC6A13 DTD1 FXYD2 RELA IPCEF1 HSF2BP SLC41A2 UBE2J2 ZWILCH CPA3 LRRC8A MACIR SMARCD2 BRMS1 PPP2R2A LCMT1 CUL1 MSI1 ZBTB7B ZNF575 ACTL7A AKIP1 IRGQ TPCN1 SPRY4 ZHX3 ALKBH4 BCL7C NTPCR TRPM3 DEDD GASK1A SNAP23 NCAPD3 ZDHHC18 CHSY1 ZNF48 RADX ETF1 SH3RF1 ARF6 ERF SQLE SYNJ1 SOCS2 SLTM BCOR ZYX E2F6 SRGAP3 PER1 LFNG SERPINI1 TACR3 EFR3B ABHD5 MAPK14 MACROH2A2 MFGE8 MAP2K3 KLF10 RFLNA DENND1A VSIR SDR39U1 CSTPP1 ARID4A DCAF5 CNOT11 KLHL24 ZNF503 CDKN1B ATN1 ATXN10 HTT CSNK1G1 SPIRE1 F2R TNFRSF1A RAMP1 DORIP1 FAM174A DELE1 ACTR8 TSEN2 SLC23A2 SLC6A12 CALCRL CHERP POLG2 KDM5C USF2 ALDH1L1 PRMT5 SNX15 DAGLB RBM33 DMXL2 SLC30A7 ACSS3 SEPSECS HERC2 QNG1 CIAO1 PPP1R13B ENPP4 KANK2 C2orf42 DNAJB4 EPHB3 ABCC5 C8orf33 KIF1C MAN1A2 ILRUN SCN3B RIMKLB DUSP7 TLN1 WDR7 TRIM23 TBC1D19 AIDA MRPS31 SOX3 SPATA2 QTMAN MICAL3 RRP1B RBM15B ST18 POGK ZNF133 CDC50B NRCAM CNNM2 MTDH NDEL1 GUSB RTEL1 RARS1 EXOC6 PXN ACVRL1 EXO5 ZNF787 RHOF ILDR1 TSPO UNC79 VAMP1 TBC1D2B SEMA3F ZFHX3 EVA1B PLEKHH3 PTPN11 USO1 MVP USP12 CREBRF TPRN ZBTB17 KLF13 ITPKC UBP1 MOB3A NEBL CRY2 KCNT1 AHCYL1 SLC71A2 BHLHE40 SLC3A2 CORO2B CES1 APPL2 TFB2M YTHDF1 ORAI3 TMED8 SKA1 ZNF768 MAML1 SLC38A1 TBC1D5 RFX4 LBR RSPRY1 BICDL2 TBC1D25 TMEM64 ARL6IP6 PHLDB1 S100A14 CFAP20DC CLMN CDC26 RAB3C ZNF316 CERK ZNF154 UBR1 PTBP3 TRAFD1 BAG5 MSL1 DCLRE1B MYCBPAP VASN DCBLD2 HMGXB4 PRCC MMD CRKL TESK1 SLC35A3 COG5 TRAPPC13 PSMD11 ELAPOR1 MYO5C RASAL2 DDX46 SIAH1 TMEM150C CNOT12 PRPF4 SLC4A8 ISCA2 HBP1 ZNF518A SP1 PNKP P3H2 MTHFD1L RBM4 GPS2 OAS1 ARHGAP17 YTHDF2 EEIG1 SKI UMPS SCYL3 OTX2 KDM6B LNX2 TMTC1 MED17 RHOBTB2 FBXL19 LIMD2 FLVCR1 FURIN ATR NAP1L4 KCNIP1 TBX3 ZNF800 RAB14 NAB1 YWHAG NXPE3 PHTF1 NCOA5 PDGFRL MGAT4A SEMA6A ARHGAP6 ARHGEF26 TP53BP1 POLR2A RHOG GRPEL1 RXRB PTPN9 LSM12 SLC2A13 EIF2B2 CLIP4 GABRA2 FAM171A1 DSTYK CMSS1 CRCP PPFIA1 ADA COMT PRPSAP1 NF1 CEBPG ACACA SMARCAL1 AHDC1 TRIM39 ACSF2 PGLS CERS2 AKAP5 HUWE1 MKKS CD9 SLMAP NIP7 IFT25 UPF3B UNC13B NUDT3 FZR1 SERTAD1 EPAS1 NBAS IQCB1 MMP14 GRK2 PLEKHB1 ST8SIA3 HYAL2 ATOH8 CORO1C ABCF3 HERC1 CREM GLIS2 ZFP2 SLC9A7 TEN1 RABIF DOC2B CPT1A POC5 ABTB3 MSH3 MRS2 TMCC1 CFAP96 SUSD6 FLRT3 SEMA6D WASF3 PPP2R5D EGLN2 UMAD1 MED13L ZNF19 SLC16A11 CFAP263 SF3A2 YBX3 DNAJC18 MOSMO NCKAP5L TRAF3IP2 ACADS MSH6 RNF40 SH3KBP1 SLC40A1 SRF USP13 TULP3 MAP3K20 NLGN4X PLEKHO1 LRP10 NUP98 TSC1 NRAS PHF12 PTPRJ PDLIM3 P2RY11 BRF1 LRPPRC CCND3 PDGFA MAST3 TRIM62 CREG2 ELK1 MTA2 ACSS1 B9D2 SETD1A LRRN3 MARCHF6 DYNC2I1 WSB1 THSD4 ZNF830 PLEKHO2 GABRG1 ATP2B4 EPC1 CHEK2 NEDD4L TTPAL STRIP1 PTBP1 SNX10 ZNF420 UBR3 DLG1 CCDC88C GAB2 VPS8 ZNF710 CASC3 ATRX ZNF521 EIF4ENIF1 ZNF260 TIMP3 CBFA2T2 FBRS NOTCH1 OAT RABGEF1 TKT NUP153 TFE3 TMEM63A BCAR1 GPN2 UBE2T SAXO6 DUSP26 SEPTIN6 SETD5 CD82 NFIL3 GPR160 UVRAG DNASE2 SIL1 ZBTB40 ORAI1 TMEM175 CARMIL2 C2CD2L SAP30BP KHSRP APP DECR1 RAB15 TOX4 RAB3B TEX10 AKT2 EIF3F DDIT4 CPSF7 UBR4 NCEH1 CNMD ARHGEF12 SPTLC1 PRKCD CTNNA1 CLDND1 ZCCHC2 IRF2BPL STAU1 RFT1 CRK OCIAD2 ERN1 SLC39A9 PAN2 SAMD4B EVA1C YIPF4 WDFY1 SF3A1 BAG4 CCDC102A GPRC5C CLK2 NELFCD LPIN1 BCL9L RNF166 ASAP2 XPC ZSCAN31 MTF2 PPID SLC25A25 GYG1 SGTB ATRN TP53I3 UTP11 PTCH1 PPRC1 ARPC5 RCAN3 SPINT1 RARA VIPAS39

Column: 859TableS14.xlsx-Sheet1-Unnamed_1
Caption: Click here for additional data file
Genes (25): UNC5D MECR TCFL5 SORBS1 ZKSCAN4 FBRSL1 ADAM22 KANSL3 KLKB1 MPDZ TRIM65 CFAP97 GANC ENDOV ELAVL4 MFAP5 SPICE1 THYN1 MYCBPAP OXA1L MTHFSD ZNF496 MYH7B DAGLB MROH8
